Paper: PMC10176266
Source: Rummagene, which extracts columns of genes from supplementary tables. Genes are given as human symbols even where the study used another organism, and not in the table's order.

Column: mmc1.xlsx-Table_S1-Unnamed_1; mmc1.xlsx-Table_S2-Unnamed_1
Caption: Supporting Tables S1 and S2
Genes (82): ADAM17 ADM AKT1 ANG ANKRD37 ARNT CA9 CCND1 CD9 CDH1 CDH5 CSH1 CTNNB1 CXCL8 CYP19A1 DAO DLL1 EDN1 EGFR ELF5 EPAS1 EPO ETS1 FLT1 FOS GATA3 GCM1 GSK3B HAND1 HBEGF HDAC1 HES1 HES5 HEY1 HIF1A HLA-G HSD3B1 IL10 IRF6 ITGA1 ITGA5 ITGA6 ITGB1 JAG1 JAK2 JUN KDM3A KRT7 LFNG LIMK1 LRP1 MET MMP2 MMP9 MYC NFKB1 NOTCH1 PAK1 PDGFB PIGF PIK3CA PIK3CB PKD1 PLAC8 PRKCA PTK2 RAC1 RAF1 S1PR1 S1PR3 S1PR5 SDC1 SRC STAT3 TEAD4 TFAP2C TNF TP53 TP63 VEGFA XIAP YAP1
